Paper: PMC11250513
Gene lists read by software from the paper's tables and supplementary files (Rummagene). Names were converted to human gene symbols, whatever the organism studied; row order is not kept.

Column: UEG2-12-737-s001.docx-0-Supplementary_table_1_Sequence_of_the_primer_pairs_used_for_quantitative_PCR
Genes (10): CLDN1, CLDN12, CLDN15, CLDN2, CLDN3, CLDN4, CLDN5, CLDN7, CLDN8, TJP1
